Source: Rummagene, which extracts columns of genes from supplementary tables. Genes are given as human symbols even where the study used another organism, and not in the table's order.

Genes (18): DUSP11, DUSP6, DUSP10, DUSP28, DUSP12, DUSP16, DUSP26, DUSP22, DUSP4, DUSP23, DUSP18, DUSP5, DUSP8, DUSP7, DUSP21, DUSP15, DUSP19, DUSP9
Column: ijms-20-02668.nxml--Classification
Caption: phosphatases (MKPs), whereas DUSPs without the KIM domain are generally classified as atypical DUSPs (**Table 1**)  Classification and domain structure of human dual-specificity phosphatases (DUSPs)Typical DUSPs (also named MKPs)DUSP4DUSP6DUSP7DUSP9DUSP10DUSP16Typical DUSPs (not named as MKPs)DUSP5DUSP8Atypical DUSPsDUSP11DUSP12DUSP13DUSP15DUSP18DUSP19DUSP21DUSP22DUSP23DUSP24DUSP27DUSP28Atypical DUSPs (also named MKPs)DUSP26Cdc25-homology

Paper: PMC6600639
